Paper: PMC6331463
Gene lists read by software from the paper's tables and supplementary files (Rummagene). Names were converted to human gene symbols, whatever the organism studied; row order is not kept.

Column: Table_2.docx-0-gene
Caption: univariated Cox proportional hazards regression analysis, and the results suggested that the expression of 3**2**  The 9 hub genes with non-zero coefficients in the LASSO Cox proportional hazards regression model  Click here for additional data file
Genes (7): FANCI BEND6 HMGN5 FABP5 CYP1B1 TOP2A LYZ
